Paper: PMC10659169
Gene lists read by software from the paper's tables and supplementary files (Rummagene). Names were converted to human gene symbols, whatever the organism studied; row order is not kept.

Column: pntd.0011743.s009.docx-0-Gene
Caption: LightCycler 96 Software ver. 1.1.0.1320 (Roche). The primer sets and probes are listed on **S3 Table**  Real-time PCR primer and probe sequences.(DOCX)  Click here for additional data file
Genes (5): MMP7, MMP8, IL17A, MMP3, IL6

Column: pntd.0011743.s008.docx-0-S2_Table_Top_analysis-ready_molecules
Caption: top 10 genes in the small intestine showing upregulated expression on day 4 p.i. (**S2 Table**)  Top analysis-ready molecules.(DOCX)  Click here for additional data file
Genes (26): CXCL13, MMP8, IGDCC4, BMPER, SERPINA6, LCT, CA2, FMO3, CYP4A11, MBL2, ELOVL3, S100A9, CYP1A2, S100A8, LCN2, CYP3A5, CYP2B6, CHI3L1, S100G, CYP1A1, INMT, MME, CYP26A1, CLEC4E, IL6, SULT1E1

Column: pntd.0011743.s007.docx-0-S1_Table_Upstream_regulator_analysis
Caption: ifn-γ, csf2, il6, and il17a; p-value of overlap < 10˗15 (Fig 3A, 3B and **S1 Table**)  Upstream regulator analysis.(DOCX)  Click here for additional data file
Genes (20): CSF3, IL27, IL13, IL21, IFNG, IL6, IL1B, IL2, IL15, TNF, IL17A, CSF2, IFNB1, TNFSF11, CSF1, IL1A, CD40LG, IL4, IL10, IFNA2
